Paper: PMC12472924
Gene lists read by software from the paper's tables and supplementary files (Rummagene). Names were converted to human gene symbols, whatever the organism studied; row order is not kept.

Column: molecules-30-03775.nxml-Table_1-Primers
Genes (7): ACE, ACE2, AGTR1, GAPDH, IL2, IL4, IL6
